Paper: PMC3194067
Gene lists read by software from the paper's tables and supplementary files (Rummagene). Names were converted to human gene symbols, whatever the organism studied; row order is not kept.

Column: tpj201044x2.xls-Sheet1-Unnamed_1
Caption: Click here for additional data file
Genes (136): ACKR5 ADGRG1 ADGRG3 ADGRL4 ADGRV1 ADRB2 APLNR BRS3 C3AR1 CALCR CASR CCKBR CCR2 CCR4 CCR5 CCR6 CCR7 CCR8 CCRL2 CNR1 CNR2 CRHR1 CRHR2 CXCR2 CXCR3 CXCR4 CXCR5 DRD1 DRD2 DRD3 EDNRA EDNRB FFAR1 FFAR2 FPR1 FSHR FZD1 FZD4 FZD6 FZD7 FZD9 GALR1 GALR3 GHSR GIPR GNRHR GPR12 GPR15 GPR17 GPR18 GPR183 GPR19 GPR22 GPR27 GPR31 GPR35 GPR37 GPR39 GPR4 GPR42 GPR45 GPR52 GPR55 GPR61 GPR63 GPR75 GPR82 GPR83 GPR84 GPR85 GPR87 GPRC5A GRM3 GRPR HCAR1 HCRTR1 HRH1 HRH2 HRH4 LGR4 LGR5 LGR6 LPAR2 LPAR3 LPAR4 LPAR5 LPAR6 MAS1 MC2R MC3R MC4R MC5R MCHR1 MRGPRX2 NAT8 NMBR NMUR1 NMUR2 NPFFR2 NPSR1 NPY1R NPY4R NPY5R NR4A2 OPRD1 OPRK1 OXGR1 P2RY1 P2RY10 P2RY12 P2RY13 P2RY14 P2RY2 P2RY4 P2RY6 PRLHR PSORS1C2 PTAFR PTGDR2 PTH2R RXFP2 S1PR2 S1PR3 SMO SSR1 SSR2 SSR3 TAAR1 TAAR2 TAAR5 TAAR6 TACR1 TACR3 TFRC TSHR XCR1
